Paper: PMC9629837
Source: Rummagene, which extracts columns of genes from supplementary tables. Genes are given as human symbols even where the study used another organism, and not in the table's order.

Column: fimmu-13-1035667.nxml--Gene
Caption: . The complete names and main function of the 12 genes are listed in **Table 2**  The function of the twelve genesHJURPIFI27RAD51AP1EZH2DNMT3BSLC7A5DBF4USP18ELOVL5PTGER3KIAA1324CYBRD1
Genes (12): CYBRD1 DBF4 DNMT3B ELAPOR1 ELOVL5 EZH2 HJURP IFI27 PTGER3 RAD51AP1 SLC7A5 USP18
